Paper: PMC12035340
Source: Rummagene, which extracts columns of genes from supplementary tables. Genes are given as human symbols even where the study used another organism, and not in the table's order.

Column: 2432-3853-9-0167.nxml-Table_1-Causal_genes
Genes (5): MSH2, PMS2, EPCAM, MSH6, MLH1

Column: 2432-3853-9-0167.nxml-Table_2-Causal_genes
Genes (9): AXIN2, POLD1, APC, POLE, MSH3, MBD4, MUTYH, MLH3, NTHL1

Column: 2432-3853-9-0167.nxml-Table_3-Unnamed_0
Genes (5): LYPD1, STK11, RNF43, SMAD4, GREM1
